Paper: PMC8277850
Gene lists read by software from the paper's tables and supplementary files (Rummagene). Names were converted to human gene symbols, whatever the organism studied; row order is not kept.

Column: 41467_2021_24586_MOESM1_ESM.docx-0-Name
Caption: and SOCC, with ~0.8% mtDNA sequence divergence between the two clades (Fig. 1c, Table **S1**)  Supplementary Information
Genes (12): MT-ATP6 MT-ATP8 MT-CO1 MT-CO2 MT-CO3 MT-ND1 MT-ND2 MT-ND3 MT-ND4 MT-ND4L MT-ND5 MT-ND6

Column: 41467_2021_24586_MOESM5_ESM.xlsx-chr5_candidate1M_genes_names_fu-abbreviation
Caption: Supplementary Dataset 1
Genes (18): ACOT1 BDNF DCAF4 FAR1 ITPR1 KIF18A LGR4 LIN7C MIDEAS NUMB PAPLN PSEN1 PTGR2 RBM25 RGS6 SLC5A12 UBR1 ZFYVE1
